Gene lists read by software from the paper's tables and supplementary files (Rummagene). Names were converted to human gene symbols, whatever the organism studied; row order is not kept.

Genes (5): C5AR1 ECHDC2 LIME1 MYH9 REPS2
Column: 40001_2025_Article_3477.nxml-Table_2-gene; 40001_2025_3477_MOESM28_ESM.xlsx-Table_S11-Table_S11_Comparison_of_Diagnostic_Performance_Indicators_GSE16561; 40001_2025_3477_MOESM29_ESM.xlsx-Table_S12-Table_S12_Comparison_of_Diagnostic_Performance_Indicators_GSE9877; 40001_2025_3477_MOESM31_ESM.xlsx-Table_S14-Table_S14_Logistic_regression_analysis_of_gene_Expression_levels_and_the_risk_of_IS_GSE16561; 40001_2025_3477_MOESM32_ESM.xlsx-Table_S15-Table_S15_Logistic_regression_analysis_of_gene_Expression_levels_and_the_risk_of_IS_GSE9877; and 1 more

Genes (449): ABCA1 ABHD5 ABTB1 ACSL1 ACSL4 ACTN1 ADA ADAM8 ADM AKAP7 ALDH1A1 ALDH2 ALOX5 ALPK1 ALPL ANKRD22 ANKRD33 ANPEP ANTXR2 ANXA3 APAF1 APBB1IP APOBEC3A APRT AQP9 ARG1 ARHGAP9 ARID3A ARPC5 ATP6V1A ATP6V1B2 ATP8B2 AXIN2 B3GNT5 B4GALT5 BANF1 BASP1 BAZ2B BCAS4 BCL11B BCL6 BEX2 BIN1 BIRC2 BNIP3L BPI C3AR1 C5AR1 CA4 CAMP CAPZA2 CASP4 CCPG1 CCR7 CD14 CD163 CD19 CD1D CD2 CD247 CD3D CD3E CD3G CD46 CD52 CD55 CD58 CD6 CD79A CD79B CD8A CD8B CD96 CDA CDC25B CDR2 CEACAM6 CEACAM8 CEBPD CHST13 CHSY1 CKAP4 CLC CLEC4D CLEC4E CLIP1 CORO1C CPD CREB1 CREBBP CREG1 CRIP2 CRISPLD2 CTBS CTNNA1 CTSS CTSZ CTTN CUTA CXCL16 CYBB CYBRD1 CYP1B1 CYP27A1 DAAM2 DCP2 DEXI DFFB DGAT2 DNAJA3 DOCK8 DPYD DSC2 DUSP1 DYSF E2F3 ECHDC2 ECHDC3 EEF1G EIF2AK2 ELOVL5 EMILIN2 ETS2 EVL EXOC6 F13A1 F2RL1 F5 FBL FBN2 FCAR FCGR1A FCGR3B FCHO2 FGL2 FGR FKBP14 FKBP5 FLT3LG FNBP4 FOLR3 FOS FPR1 G6PD GAB2 GCA GIMAP5 GLRX GNAI3 GNS GOLGA8B GPR160 GPR18 GPR65 GRAP GRN GYG1 GZMK GZMM HAL HBM HDAC4 HEBP2 HECW2 HERC5 HIGD2A HIP1 HK2 HK3 HLA-DOB HLA-DQB1 HMGB2 HMGCR HP HSDL2 HSPA1A ICAM2 ICOS ID3 IFIT2 IFIT3 IFNGR1 IFRD1 IGF2BP2 IGF2R IL18RAP IL1RAP IL2RB IL32 IL7R IQGAP1 IRAK3 IRS2 ITGA2B ITGAM ITGB7 ITK ITPK1 ITPR3 JAZF1 JMJD1C KBTBD7 KCNJ2 KIAA0319L KLF12 KLF4 KLHL2 KLHL3 KLHL8 KLRB1 KPNB1 KRT10 LAMP2 LAT2 LEF1 LGALS2 LHFPL2 LILRA3 LILRB2 LILRB3 LIME1 LMNB1 LRG1 LRP10 LRRFIP1 LRRK2 LTA LTB LY96 MAFB MAL MAN2A2 MANSC1 MAP3K2 MAP4K1 MARCKS MCEMP1 MCOLN2 MEGF9 MFGE8 MFSD1 MGAM MME MMP9 MOSPD2 MPO MT1X MTF1 MTMR6 MTPN MX2 MXD1 MYH9 NCF2 NCF4 NCOA1 NCR3 NDEL1 NDST1 NDUFA12 NDUFS8 NELL2 NFIL3 NKG7 NMI NPEPPS NPL NPTN NT5C2 NUMB NUP214 OASL OCIAD2 OLFM4 OPLAH ORM1 OSBPL8 OSCAR P2RX1 PACSIN2 PADI4 PAK1 PAK2 PARP9 PASK PCSK7 PDK4 PDLIM7 PELI2 PFKFB4 PGD PGLYRP1 PHF21A PICALM PIK3CG PILRA PJA2 PKN2 PLEKHA1 PLEKHF1 PLOD1 PLXDC2 PLXNC1 PPBP PPP3CA PPP3CC PPP3R1 PPP4R1 PRAM1 PRCP PREX1 PROS1 PSG9 PTAFR PTEN PTGS2 PTPRCAP PUS1 PYGL RAB31 RAB32 RAB33B RAB8B RALB RALBP1 RASSF2 RBP7 REPS2 RFX2 RGS18 RGS2 RIOK3 RNASEL RNF10 RNF149 RNF24 ROCK1 ROPN1L RPAIN RPL13A RPL3 RPLP0 RPS23 RPS4X RRAGD RSAD2 RYBP S100A11 S100A12 SAP30 SBK1 SDCBP SELL SEMA3E SEMA4A SERINC1 SERPINB1 SESN3 SH3BGRL2 SH3GLB1 SIAH2 SIGLEC5 SIPA1L2 SIRPB1 SKAP1 SKAP2 SLAMF1 SLAMF6 SLC16A3 SLC22A15 SLC22A4 SLC25A42 SLC2A11 SLC2A14 SLC2A3 SLC31A2 SLC40A1 SNRK SNRPF SNURF SNX10 SORL1 SORT1 SPI1 SPOCK2 SRPK1 SSH2 ST6GALNAC6 STAG2 STAT1 STAT3 STK3 STX11 STX2 STXBP5 SULF2 SUSD3 SYNJ1 TAOK1 TBXAS1 TCEA3 TCN1 TFDP1 TGM3 THBS1 TIMM22 TIMP2 TLE4 TLN1 TLR1 TLR2 TLR4 TLR5 TLR8 TM9SF2 TMEM154 TMEM71 TMEM91 TNFRSF1B TNFRSF25 TNFRSF4 TNFSF10 TNFSF13B TOR1AIP1 TPP1 TPST1 TRIB1 TRIB2 TSEN34 TSPAN9 TXN UBE2G2 UBR2 ULK1 USP10 USP15 VASP VCL VNN1 VNN2 VPREB3 WAS WSB1 XK XRCC2 YY1 ZFP36L1 ZNF337 ZNF548
Column: 40001_2025_3477_MOESM21_ESM.xlsx-Sheet1-Table_S4_DEGs_between_IS_and_control_samples; 40001_2025_3477_MOESM21_ESM.xlsx-Sheet1-Unnamed_1

Genes (203): A2M ACTB ACTG1 ADCY1 ADCY2 ADCY3 ADCY4 ADCY5 ADCY6 ADCY7 ADCY8 ADCY9 AKT1 AKT2 AKT3 APBB1IP ARHGAP35 ARHGEF1 ARHGEF12 BDKRB1 BDKRB2 BTK C1QA C1QB C1QC C1R C1S C2 C3 C3AR1 C4A C4B C4BPA C4BPB C5 C5AR1 C6 C7 C8A C8B C8G C9 CD46 CD55 CD59 CFB CFD CFH CFHR1 CFHR2 CFHR3 CFHR4 CFHR5 CFI CLU COL1A1 COL1A2 COL3A1 CPB2 CR1 CR1L CR2 F10 F11 F12 F13A1 F13B F2 F2R F2RL2 F2RL3 F3 F5 F7 F8 F9 FCER1G FCGR2A FERMT3 FGA FGB FGG FYN GNA13 GNAI1 GNAI2 GNAI3 GNAQ GNAS GP1BA GP1BB GP5 GP6 GP9 GUCY1A1 GUCY1A2 GUCY1B1 ITGA2 ITGA2B ITGAM ITGAX ITGB1 ITGB2 ITGB3 ITPR1 ITPR2 ITPR3 JMJD7-PLA2G4B KLKB1 KNG1 LCP2 LYN MAPK1 MAPK11 MAPK12 MAPK13 MAPK14 MAPK3 MASP1 MASP2 MBL2 MYL12A MYL12B MYLK MYLK2 MYLK3 MYLK4 NOS3 ORAI1 P2RX1 P2RY1 P2RY12 PIK3CA PIK3CB PIK3CD PIK3CG PIK3R1 PIK3R2 PIK3R3 PIK3R5 PIK3R6 PLA2G4A PLA2G4B PLA2G4C PLA2G4D PLA2G4E PLA2G4F PLAT PLAU PLAUR PLCB1 PLCB2 PLCB3 PLCB4 PLCG2 PLG PPP1CA PPP1CB PPP1CC PPP1R12A PRKACA PRKACB PRKACG PRKCI PRKCZ PRKG1 PRKG2 PROC PROCR PROS1 PTGIR PTGS1 RAP1A RAP1B RASGRP1 RASGRP2 RHOA ROCK1 ROCK2 SERPINA1 SERPINA5 SERPINB2 SERPINC1 SERPIND1 SERPINE1 SERPINE2 SERPINF2 SERPING1 SNAP23 SRC STIM1 SYK TBXA2R TBXAS1 TFPI THBD TLN1 TLN2 VAMP8 VASP VSIG4 VTN VWF
Column: 40001_2025_3477_MOESM22_ESM.xlsx-Sheet1-Table_S5_Information_of_CRGs

Genes (517): ABCC3 ABLIM3 ACRBP ACSBG1 ACTR6 ACTRT1 ADAM2 ADAM29 ADAM33 ADIPOR1 ADRA1B ADRA2C AGTR2 AGXT AKAP3 ALAS2 ALDH5A1 ALG5 ALOX12 ANK1 ANKRA2 ANKRD10 ANKRD9 ANPEP ANXA8 AP2M1 APCS AQP10 AQP2 ARHGEF12 ARID3A ARSD ASCC2 ATP10A ATP1A3 ATP6V0C BCKDHB BCL2L1 BDKRB1 BPI BTN3A2 C5AR1 CA1 CA4 CABP5 CACNA1D CADPS CARD11 CARHSP1 CARM1 CASC3 CCR7 CD151 CD160 CD2 CD247 CD48 CD6 CD69 CDA CDC34 CDH16 CDH9 CDKL1 CDKN1A CES3 CFHR2 CHRNA2 CHRNA3 CHURC1 CIMAP1C CLDN5 CLEC1B CLIP2 CMTM3 CMTM5 CNBP CNGA2 CNNM1 CREG1 CRISPLD2 CRYGA CRYZ CST4 CTDSPL CTNNA2 CTNNAL1 CTSE CTTN CXCL5 DAAM2 DAPK2 DEDD DEFB107A DEK DHH DHX15 DNAJA3 DNAJB2 DNM3 DNMT1 DOCK10 DPM2 DPYSL5 DSCAM DYRK1B DYRK2 DYSF E2F2 ECHDC2 EIF2AK1 EME1 ENPP1 EPB42 ERBB4 ESAM ESPN ETS1 EXOSC8 EXTL3 F13A1 F2RL3 F8A1 FBL FBLN1 FBXW7 FECH FHL2 FIBCD1 FIS1 FKBP8 FLCN FLOT1 FN3K FOXI1 FURIN FZD7 G6PD GAD1 GAD2 GAS2L3 GATA1 GCAT GFI1B GFRA1 GFRA4 GGTA1 GHR GIMAP1 GIMAP2 GLRX5 GLUL GMPPB GMPR GNG11 GNG8 GNLY GOLGA8B GP1BA GP9 GPC6 GPHB5 GPR146 GPR156 GPR176 GPX1 GPX3 GRINA GSPT1 GSTA1 GUCA1C GUK1 GYPA GYPB GYPC GYPE GZMA GZMB GZMH GZMK HAGH HAPLN2 HBD HBE1 HBG1 HBG2 HBM HBQ1 HBZ HDAC5 HDGF HEMGN HGD HK1 HM13 HMGN4 HOMER2 HOXB6 HOXD3 HPRT1 HPS1 HSCB HSD11B2 HSPA12B HSPE1 HYAL3 ICAM3 ID2 IGF2BP2 IGFBP1 IGLL1 IGSF1 IL17D IL2RB IL32 IMP3 IRS4 IRX3 ITGA2B ITGB3 ITGB5 ITLN1 ITPR3 KCNJ10 KCNJ14 KCNJ16 KEL KIAA0513 KIR3DL2 KLC3 KLF1 KLRD1 KLRF1 KRT1 KRT7 KRTAP10-10 LAMB4 LANCL1 LAP3 LARP4 LDHB LEFTY1 LEPROTL1 LHX3 LILRB5 LIME1 LIMS1 LIPF LPIN1 LRP12 LSP1 LTF LYAR LYPD2 LYZL6 MAF1 MAOA MAP1LC3C MAP3K15 MAPK14 MCOLN1 MCOLN2 MED25 MEF2B MEP1A MFN2 MGLL MICAL2 MKNK2 MKRN1 MMP15 MMP25 MMRN1 MPL MPP1 MRPL15 MRPL18 MT2A MYC MYH9 MYL4 MYL9 MYLK MYO1A MYOM3 NCOA4 NDST1 NDUFAB1 NFIB NFIX NINJ2 NKX2-5 NLRP8 NME4 NOL10 NOL11 NR1D1 NRGN NT5M NTRK1 NUCB1 NUDT8 NXT1 ODAD4 ODC1 OR2G3 OR2W3 OSBP2 P2RX1 P2RX2 PACS1 PAGE2 PAK3 PARK7 PBX1 PDLIM7 PDZK1IP1 PEAR1 PF4V1 PGD PGLYRP1 PHLDB1 PHOSPHO1 PIGY PINK1 PLAA PLEK2 PLEKHA1 PLOD2 PLVAP PNPLA2 PPA1 PPA2 PPBP PPM1A PPP2R2B PPP2R5B PPP5C PRDM1 PRM3 PRNP PROS1 PSMC5 PSMD14 PTCRA PTGDR PTGER2 PTGES PTGES3 PTGS1 PTK6 PTMS PTP4A3 PTPN3 PTPN4 PTPRCAP PTPRN PVALB PYHIN1 RAB3IL1 RAB42 RABGGTA RAD23A RAMP2 RANBP1 RASGRP1 RBM38 RBPMS2 RDH14 REPS2 RFFL RGS10 RGS3 RHAG RHD RIOK3 RIPK4 RNASE10 RNF10 RNF123 RNF24 ROM1 ROPN1B RPH3A RPH3AL RPIA RPL23A RPN2 RPUSD4 RSPO2 RTF1 SACK1F SACM1L SAMD11 SAMD14 SBDS SBK1 SCGB1C1 SCGN SCRN2 SDF2L1 SDHD SEC14L1 SELENBP1 SELL SERF2 SESN3 SH2D1A SH3BGRL2 SHARPIN SHKBP1 SHOX2 SIAH2 SIGLEC5 SIPA1L3 SKI SLAMF6 SLC13A3 SLC1A5 SLC22A2 SLC25A37 SLC30A3 SLC38A5 SLC4A1 SLC6A8 SLC6A9 SLC7A5 SLC9A4 SMOX SNCA SORL1 SPAM1 SPARC SPRR1B SRP9 SRXN1 ST6GALNAC4 STAMBPL1 STARD13 STAT4 STATH STC1 STK33 STXBP2 SUV39H2 SYT3 SYTL4 TAAR8 TAGLN2 TBC1D10B TBC1D22B TBL1Y TBX18 TEKT2 TESC TFPI TGFBR3 TGM2 TGM3 THBS1 TIMP1 TLE3 TMCC2 TMEM123 TMEM126B TMEM156 TMEM40 TMEM47 TMEM86B TMEM89 TMOD1 TMPRSS9 TNFSF4 TNNC2 TNS1 TP53I11 TPM1 TREML1 TREML2 TRIM17 TRIM58 TRPA1 TRPM1 TSPAN1 TSPAN33 TSPAN5 TSPAN7 TSPAN9 UACA UBAP1 UBB UBE2N UBE2O UBE2Q2 UGT2A1 VCF1 VWCE VWF WASF2 WASF3 WNK1 WT1 XBP1 XK XPO7 YPEL3 YPEL4 YWHAQ ZDHHC8 ZFAND3 ZNF146 ZNF22 ZNF511 ZNF683 ZNF718 ZNF83 ZP2
Column: 40001_2025_3477_MOESM23_ESM.xlsx-Sheet1-Table_S6_Information_of_Cluster-DEGs; 40001_2025_3477_MOESM23_ESM.xlsx-Sheet1-Unnamed_1

Genes (1020): AARSD1 ABCA1 ABHD14A ABHD14B ABHD5 ABTB1 ACACB ACBD3 ACSL1 ACSL4 ACSS1 ACTR2 ACTR5 ADA ADAM17 ADAM8 ADCK2 ADM AFTPH AGMAT AHCYL1 AHSA1 AK1 AK2 AKAP7 ALCAM ALG3 ALG9 ALKBH2 ALKBH3 ALKBH8 ALPK1 AMT ANAPC1 ANKRD13C ANKRD16 ANKS1A ANPEP ANTXR2 ANXA1 ANXA3 AOAH AP3M2 APAF1 APBB1IP APOL3 APRT AQP9 ARG1 ARHGAP19 ARHGAP21 ARHGAP9 ARHGEF10 ARHGEF19 ARID3A ARIH2 ARK2C ARL2 ARPC5 ARPC5L ASB8 ASPSCR1 ATF5 ATF6 ATF7IP2 ATP6AP2 ATP6V1A ATP6V1B2 ATP8B2 AZIN1 B4GALT1 B4GALT5 B4GALT7 BAG3 BASP1 BAZ2B BCAS4 BCAT2 BCL11B BCL6 BCS1L BET1 BID BIN1 BIRC2 BIRC6 BNIP2 BPHL BRD9 BTBD10 BYSL C1RL C5AR1 CAB39 CACNB3 CALM2 CANT1 CAP1 CAPZA2 CASD1 CASK CASP4 CBL CBLN3 CCDC12 CCDC25 CCDC66 CCNK CCPG1 CCR7 CD163 CD1C CD1D CD2 CD247 CD320 CD3D CD40LG CD46 CD53 CD55 CD58 CD6 CD79B CD81 CD8B CD96 CDA CDC50A CDK4 CDK6 CDR2 CEBPA CEBPD CEP63 CEP68 CHCHD7 CHD1L CHIC2 CHN1 CHST12 CHSY1 CHUK CIB1 CISH CKAP4 CLASP2 CLCF1 CLCN6 CLEC4A CLEC4D CLEC4E CLIC4 CLIC5 CLIP1 CLPP CLYBL COPS7B COQ10A COQ3 CORO1C COX10 CPD CPNE3 CREB1 CREBBP CREG1 CRIP2 CRISPLD2 CRYGS CSF2RA CSF3R CSNK1E CSTF3 CTBS CTDP1 CTLA4 CTNNA1 CTSD CTSS CTSZ CUTA CXCL16 CXCR3 CYB5A CYB5R4 CYBRD1 CYCS CYP1B1 D2HGDH DAZAP1 DCAKD DCP2 DCPS DCTD DCTN4 DCXR DDX19B DDX47 DDX56 DEGS1 DENND3 DET1 DEXI DFFB DGAT2 DHRS3 DHRS7 DHTKD1 DHX33 DIABLO DIP2B DNAJA2 DNAJA3 DNAJC9 DNASE1L3 DNMT1 DNTTIP1 DOCK11 DOCK8 DOCK9 DOLPP1 DPEP2 DPP7 DPP8 DPYD DUS4L DUSP1 DUSP19 DUSP22 DUT DYRK4 DYSF E2F3 EBAG9 EBNA1BP2 EBP ECHDC2 EEF2K EFHC2 EIF1B EIF2AK2 ELAVL1 ELL ELOVL5 EMP3 ENTPD1 EPHA4 EPS15 ERCC3 ERP29 ETF1 ETS2 ETV3 EVL EXOC6 EXOSC2 EXOSC5 EXOSC7 F12 F2RL1 F5 FAHD2B FAIM FAM107B FAM120A FAM24B FANCE FANCG FASLG FBL FBXL13 FBXL15 FBXL16 FBXO31 FBXO32 FBXO4 FBXW4 FCAR FCHO2 FCRL6 FEM1C FEZ2 FGL2 FGR FKBP11 FKBP1A FKBP2 FLAD1 FLT3LG FN3KRP FNBP4 FOLR3 FOS FRAT2 FSCN1 GAA GAB2 GADD45A GALNT12 GAMT GAPVD1 GATA3 GCA GDI1 GEMIN4 GHITM GIMAP5 GLRX GMFB GMFG GMIP GMPR2 GNAI2 GNAI3 GNB1 GNB4 GOLGA8A GOLPH3 GOSR2 GOT1 GPD1L GPHRA GPR160 GPR18 GPR68 GPX7 GRAP GTPBP6 GYG1 GZMM HAL HAPLN3 HBP1 HCK HEATR1 HECW2 HERC2 HIBADH HIC2 HIGD2A HINT2 HK2 HK3 HLA-DQA1 HMG20A HMGB2 HMGCR HOXB2 HP1BP3 HSD17B12 HSD17B8 HSDL2 HSF2 HSPA8 HTATIP2 ICAM2 ICOS ID3 IFI16 IFNGR1 IFRD1 IFT57 IGF2R IKBKE IL12RB1 IL1RAP IL23A IL2RB IL32 IL7R ILF3 IMP4 ING2 INPP5A INPP5D IQGAP1 IQGAP2 IQSEC1 IRAK3 IRS2 ITGAM ITGB7 ITK ITPK1 ITPR3 JAK2 JARID2 JAZF1 JMJD1C KBTBD7 KIDINS220 KIFAP3 KLF12 KLHL2 KLHL3 KPNA4 KPNB1 KRT10 KRTCAP2 LAIR1 LAMP2 LAPTM5 LAT LAT2 LBH LCMT2 LDHA LEAP2 LEMD3 LEPROT LHFPL2 LIG1 LILRA3 LILRB2 LIME1 LIN7A LINS1 LITAF LMBRD1 LMO4 LMOD3 LRFN3 LRIG2 LRP10 LRP8 LRRC14 LRRC20 LRRC8C LRRFIP1 LRRFIP2 LRRK2 LSM4 LTA LTBP4 LUC7L LXN LY9 LY96 MAF MAL MAN1A1 MAN1B1 MAN1C1 MAN2A2 MANEA MANSC1 MAP1LC3B MAP2K4 MAP3K2 MAP3K4 MARCKS MAT2B MATK MBD6 MBOAT2 MBTPS1 MCCC1 MCEMP1 MDFIC MEGF9 MEI1 MFGE8 MFSD1 MGAM MIER1 MLH1 MLLT6 MME MMP23B MMP9 MNDA MPV17 MRPL20 MRPL24 MRPL35 MRPL41 MRPL46 MRPL49 MRPS12 MRPS16 MRPS17 MRPS2 MRPS26 MRPS27 MRPS34 MRPS9 MRRF MT1X MTAP MTF1 MTHFS MTMR4 MTMR6 MTPN MTX1 MTX3 MUTYH MXD1 MXD4 MYD88 MYH3 MYH9 MYO5A MYO9B NAB1 NARS2 NAT10 NAT9 NCALD NCF2 NCF4 NCOA1 NCOA3 NCR3 NDEL1 NDST1 NDUFA11 NDUFA12 NDUFA3 NDUFA9 NDUFB11 NDUFB3 NDUFB8 NDUFS8 NDUFV1 NELL2 NFE2L2 NFIL3 NFX1 NFYC NGDN NGRN NIN NIT2 NME7 NMI NMT2 NMUR1 NOTCH2 NPEPPS NPL NPM3 NPTN NSFL1C NSMAF NSMCE1 NT5C NT5C2 NTHL1 NUBP1 NUBP2 NUDCD3 NUDT16L1 NUFIP2 NUMB NUP210 NUP214 NVL NXT1 OGFRL1 OLIG2 OS9 OSBPL2 OSBPL8 OSGEP OSTM1 OTUD4 OXCT1 P2RX1 P2RY11 PACSIN2 PADI4 PAFAH1B3 PAICS PAK1 PAN3 PANK2 PANX2 PAQR3 PARP15 PARP9 PARVG PASK PBX4 PCBD2 PCF11 PCM1 PCMTD1 PDCL3 PDE4D PDE6B PDK4 PDLIM7 PDXP PDZD8 PECAM1 PELI2 PELO PEX1 PFDN1 PFDN5 PFKP PGK1 PGLYRP1 PHACTR4 PHB1 PHF10 PHF19 PHF2 PHF21A PHTF1 PICALM PIK3C2B PILRA PISD PJA2 PLCG1 PLCG2 PLCH2 PLEKHF1 PLSCR3 PLXDC2 PLXNC1 PMVK POGK POLR1E POLR2A POLR2H POLR2I POLR3A POLR3K POLRMT POMGNT1 POP5 PPAT PPIH PPIL1 PPM1B PPM1D PPP1R13B PPP1R3D PPP2R2A PPP2R5A PPP3CC PPP3R1 PPP4R1 PPRC1 PPT1 PRAM1 PRCP PREX1 PRKCQ PRKRIP1 PRKX PRPF19 PRPS1 PRR3 PRRG4 PSMC4 PSTPIP1 PTAFR PTCD1 PTCD2 PTEN PTGDR PTGS2 PTPN11 PTPN12 PTRH1 PTTG1IP PUS1 PUS7 PXN PYGL QDPR RAB10 RAB11FIP3 RAB1A RAB21 RAB24 RAB28 RAB31 RAB32 RAB40B RAB5A RAB5C RAB8B RABL2B RAD23B RAF1 RAI1 RALBP1 RALGDS RANGAP1 RARA RASA3 RASSF1 RASSF2 RASSF7 RB1CC1 RBP7 RCL1 RCSD1 REPS2 REXO4 RFWD3 RFX2 RGL2 RGS12 RGS18 RGS2 RHOA RHOT1 RIMS3 RIOK3 RLF RMI1 RNASEH1 RNASEL RNF125 RNF130 RNF135 RNF141 RNF166 RNF167 RNF20 RNF24 ROCK1 RPGR RPL3 RPL32 RPS15 RPS2 RPS6KA1 RPS6KA3 RPS6KA5 RPUSD2 RPUSD3 RRAGD RRS1 RSBN1L RUNDC1 RUVBL2 S100A11 S100A12 SAE1 SAP30 SARM1 SBK1 SCAMP3 SCMH1 SCML1 SCYL2 SDCBP SDF2L1 SEC22C SEH1L SEMA3E SENP2 SEPHS2 SERGEF SERINC1 SERPINB1 SESTD1 SETMAR SH3GLB1 SH3PXD2A SHOC2 SHROOM4 SIDT1 SIGIRR SIRPB1 SIRPB2 SIRT4 SKAP1 SKAP2 SLAMF1 SLC12A6 SLC16A10 SLC16A3 SLC19A1 SLC22A15 SLC22A4 SLC25A22 SLC25A26 SLC25A4 SLC25A42 SLC25A43 SLC2A3 SLC2A4RG SLC31A2 SLC35A5 SLC36A4 SLC37A4 SLC40A1 SLC41A1 SLC41A3 SLC44A2 SLC7A6 SLC9A8 SLFN13 SLK SLMAP SLU7 SMAD3 SMARCAD1 SNN SNRK SNRPA SNRPA1 SNRPC SNRPD3 SNRPF SNURF SNX1 SNX10 SNX13 SNX25 SOAT1 SOCS2 SORL1 SOX8 SP1 SPATA20 SPI1 SPPL2A SRM SRPK1 SSR1 ST6GALNAC6 STAG1 STAG2 STAT3 STAT5A STAT5B STAU1 STIP1 STK25 STK3 STK40 STX11 STX12 STX2 STX6 STXBP5 SUSD3 SUZ12 SYNJ1 TACC3 TAF2 TAF6L TAOK1 TARBP1 TARBP2 TBC1D14 TBK1 TBPL1 TCEA2 TDRD3 TDRD7 TERF1 TEX10 TEX261 TFB1M TFDP1 TFE3 TGDS TGFA TGIF2 TGM3 THAP1 THOC1 THOC3 TIGD5 TIMM22 TIMM44 TJAP1 TLE4 TLK1 TLN1 TLR2 TLR4 TLR8 TM6SF1 TM9SF2 TMBIM1 TMEM116 TMEM134 TMEM14A TMEM185B TMEM41A TMEM71 TMEM88 TMEM91 TMEM97 TMF1 TMSB10 TMUB2 TNFRSF25 TNFRSF4 TNFSF10 TNFSF13B TOMM22 TOMM40 TOR1AIP1 TPM2 TPST1 TRAFD1 TRAP1 TRAPPC6A TRIB1 TRIB2 TRIM21 TRIM32 TRIM37 TRPC4AP TRPV2 TSEN34 TSPAN17 TSPAN18 TSPAN3 TTC19 TTC5 TTC9C TTLL3 TUBG2 TUBGCP5 TXN TYSND1 UBE2G2 UBE2J1 UBE4B UBIAD1 UBQLN4 UBR2 UNG UROS USP10 USP15 USP3 USP33 USP38 USP48 USP9X UST UTP14C VAMP3 VASP VAV3 VCL VCPIP1 VIM VNN2 VPS26A VPS37B VPS4B WAS WDFY1 WDR12 WDR4 WDR46 WDR5 WDR54 WDR74 WRNIP1 XPC XPNPEP3 XPO5 XPOT XPR1 XRN1 XYLT2 YIPF1 YPEL5 YTHDF3 ZBED1 ZBTB25 ZBTB40 ZC3H14 ZC3HC1 ZCCHC14 ZCCHC3 ZCCHC8 ZDHHC11 ZDHHC8 ZFP3 ZFP90 ZFR ZMAT3 ZMPSTE24 ZMYND19 ZNF133 ZNF134 ZNF18 ZNF20 ZNF235 ZNF239 ZNF256 ZNF275 ZNF30 ZNF329 ZNF333 ZNF337 ZNF33A ZNF346 ZNF354A ZNF394 ZNF419 ZNF438 ZNF500 ZNF540 ZNF548 ZNF549 ZNF573 ZNF621 ZNF671 ZNF689 ZYG11B ZYX
Column: 40001_2025_3477_MOESM25_ESM.xlsx-Sheet1-Table_S8_InformatIon_of_Coagulation-score-RGs_in_GSE16561_dataset; 40001_2025_3477_MOESM25_ESM.xlsx-Sheet1-Unnamed_2

Genes (29): ANPEP ARID3A C5AR1 CCR7 CD2 CD247 CD6 CDA CREG1 CRISPLD2 DNAJA3 DYSF ECHDC2 FBL IL2RB IL32 ITPR3 LIME1 MYH9 NDST1 P2RX1 PDLIM7 PGLYRP1 REPS2 RIOK3 RNF24 SBK1 SORL1 TGM3
Column: 40001_2025_3477_MOESM26_ESM.xlsx-Sheet1-Table_S9_Candidate_hub_genes

Genes (27): ARID3A C5AR1 CCR7 CD2 CD247 CD6 CREG1 CRISPLD2 DNAJA3 DYSF ECHDC2 FBL IL2RB IL32 ITPR3 LIME1 MYH9 NDST1 P2RX1 PDLIM7 PGLYRP1 REPS2 RIOK3 RNF24 SBK1 SORL1 TGM3
Column: 40001_2025_3477_MOESM27_ESM.xlsx-Sheet1-Table_S10-1_Candidate_hub_genes_of_RF_model

Genes (16): ARID3A C5AR1 CCR7 CREG1 CRISPLD2 ECHDC2 IL2RB LIME1 MYH9 NDST1 P2RX1 REPS2 RIOK3 RNF24 SORL1 TGM3
Column: 40001_2025_3477_MOESM27_ESM.xlsx-Sheet1-Table_S10-2_Candidate_hub_genes_of_SVM_model

Genes (9): C5AR1 CD2 CD6 DNAJA3 ECHDC2 FBL LIME1 MYH9 REPS2
Column: 40001_2025_3477_MOESM27_ESM.xlsx-Sheet1-Table_S10-3_Candidate_hub_genes_of_GBDT_model

Paper: PMC12729232
